Gene lists read by software from the paper's tables and supplementary files (Rummagene). Names were converted to human gene symbols, whatever the organism studied; row order is not kept.

Genes (14): ADIPOQ, APOA5, APOE, CUX1, FADS1, GCKR, HFE, LEP, LPL, PNPLA3, PPID, SLC16A9, TIMP3, TRIM58
Column: bmjopen-2021-051285.nxml--Lipid
Caption: table 1 have been identified by Alimentomica (Spain) to be analysed in saliva samples (**table 2**)  List of SNPs in relation to the metabolic clustersGeneAPOECADM3-AS1CUX1FADS1GCKRICAM1IL-6

Genes (9): ADIPOQ, ASCL1, GCKR, LEP, PPARG, SLC16A10, SLC16A9, SLC2A2, TCF7L2
Column: bmjopen-2021-051285.nxml--Oxidative
Caption: table 1 have been identified by Alimentomica (Spain) to be analysed in saliva samples (**table 2**)  List of SNPs in relation to the metabolic clustersGeneAPOECADM3-AS1CUX1FADS1GCKRICAM1IL-6

Genes (6): COMT, CPS1, FGF21, GSTP1, MTHFR, SOD2
Column: bmjopen-2021-051285.nxml--Unnamed_4
Caption: table 1 have been identified by Alimentomica (Spain) to be analysed in saliva samples (**table 2**)  List of SNPs in relation to the metabolic clustersGeneAPOECADM3-AS1CUX1FADS1GCKRICAM1IL-6

Genes (6): APOE, CUX1, FADS1, GCKR, ICAM1, IL6
Column: bmjopen-2021-051285.nxml--Unnamed_6
Caption: table 1 have been identified by Alimentomica (Spain) to be analysed in saliva samples (**table 2**)  List of SNPs in relation to the metabolic clustersGeneAPOECADM3-AS1CUX1FADS1GCKRICAM1IL-6

Paper: PMC8966553
